Paper: PMC10234631
Gene lists read by software from the paper's tables and supplementary files (Rummagene). Names were converted to human gene symbols, whatever the organism studied; row order is not kept.

Column: elife-76927-supp3.xlsx-Sheet1-Unnamed_2
Caption: the Methods section. The list of the MS_Pathogenic and MS_Protective genes is shown in **Supplementary file 3**  List of MS Susceptibility SNPs and genes analyzed.Related to Figure 1 and Figure 1—figure supplements 2 and 3
Genes (470): ACP2, ACTR2, ADAM15, ADAT2, ADCY3, ADO, AFF1, AGAP2, AGAP5, AHI1, AK4, ALDH2, ALDH8A1, ALPK2, ANAPC1, ANXA7, AP1M2, AP5B1, ARHGAP31, ARHGEF25, ASF1A, ATG4D, ATXN1, ATXN2, B4GALNT1, B4GALT5, BACH2, BANF1, BATF, BATF3, BCAS1, BCAS3, BCL10, BCL6, BCL9L, BDH2, C11orf68, C19orf44, C1orf52, C3, C4orf36, CALR3, CAMK2G, CAMLG, CARD11, CASKIN2, CASQ1, CATSPER3, CBLB, CCDC85B, CCDC88B, CCR4, CD200R1, CD226, CD28, CD37, CD40, CD48, CD5, CD58, CD6, CD80, CD83, CDK2AP1, CENPE, CENPO, CEP83, CEP85L, CFAP70, CFL1, CHAF1A, CHD6, CHKB, CHRNA9, CHST12, CIMAP1B, CISD2, CLCN6, CLEC16A, CLEC2D, CMC1, COPA, CORO1A, CPT1B, CRTC3, CSF2RB, CSF3, CST6, CTLA4, CTSH, CTSW, CUX2, CXCR4, CXCR5, CYP27B1, CYP2R1, DAB2, DARS1, DDAH1, DDB2, DDX6, DEMA1, DHRS11, DIPK1A, DNAJC9, DOC2A, DPH6, EAF2, ECD, EEF1AKMT3, EFCAB13, EFEMP2, EHBP1L1, ELMO1, ENTHD1, EOMES, EPS15L1, ERBB2, ESPN, ETS1, ETV7, EVI5, FAM149B1, FAM184A, FAM76B, FBXO40, FBXO48, FCRL1, FCRL2, FCRL3, FCRL4, FCRL5, FIBP, FKBP2, FLAD1, FLRT1, FLVCR1, FLVCR2, FNBP4, FOSL1, FOXP1, FRMD6, FUCA2, GAL3ST3, GALC, GATA3, GDPD3, GFI1, GGA3, GGNBP2, GLB1, GNG2, GOLGB1, GPR137, GRAP2, GRB2, GRINA, GSDMA, GSDMB, HAAO, HBS1L, HCLS1, HEATR6, HECTD4, HES2, HHEX, HIF3A, HOXA1, HOXA4, HSD17B4, ICAM3, IDE, IFI30, IFNGR2, IKZF1, IKZF3, IL10RB, IL12A, IL12B, IL12RB1, IL15RA, IL22RA2, IL2RA, IL6ST, IL7R, ILDR1, ILF3, INAVA, INO80E, INTS8, IQCB1, IQCN, IQGAP1, IRF5, IRF8, ITGB3, ITSN1, JADE2, JAK1, JARID2, JAZF1, KASH5, KCNH8, KCNN3, KCP, KCTD20, KEAP1, KIF21B, KLHDC7B, KLRB1, KRI1, L3MBTL3, LDLR, LEF1, LIME1, LMAN2, LMF2, LPIN3, LPP, LRP4, LRRC31, LRRC34, LRRIQ4, LTBR, LY9, MADD, MAF1, MALT1, MANBA, MAP3K11, MAP3K14, MAPK1, MAPK3, MARCHF1, MARCHF9, MAST3, MCM9, MED24, MERTK, MFN2, MIF4GD, MLX, MMEL1, MORF4L1, MPHOSPH9, MPV17L2, MRM1, MRPS7, MTCH2, MTHFR, MTRFR, MUS81, MXD3, MYB, MYBPC3, MYNN, MYO15B, MYO19, NANS, NCAPH2, NCF4, NCOA1, NCOA5, NDFIP1, NDST2, NFKB1, NFKBIZ, NIPAL1, NLRC5, NPAS1, NPEPPS, NR1D1, NR1H3, NSD1, NSL1, NT5C, NUP85, OGFOD2, ORMDL3, OS9, PANK4, PARP10, PCNP, PDE3B, PDE4A, PDE4C, PGAP3, PHACTR2, PHGDH, PHLDB1, PIGW, PIP4K2C, PITPNM2, PKIA, PLAU, PLCB3, PLCG1, PLCH2, PLEC, PLEK, PLEKHG5, PLEKHG6, PLIN4, PLXNC1, PMVK, POGLUT1, POU5F1B, PPA2, PPM1F, PPP4C, PRM2, PRR5L, PSMC3, PSMD3, PTGER4, PTPN1, PTPN13, PTPRJ, PUS10, PVR, PXT1, RAB3A, RAB5C, RAPH1, RAPSN, RASA2, RAVER2, RBM43, RCOR1, REL, RGS1, RGS14, RHOH, RILPL2, RMI2, RND3, RNFT1, RPS6KA4, RRAS2, RREB1, RSPH3, RTEL1, RUNX3, S1PR5, SANBR, SART1, SATB1, SBNO1, SCNN1A, SCO2, SEC24C, SENP7, SEPTIN1, SESN3, SF3B2, SH2B3, SH3GL1, SHC1, SIPA1, SKAP2, SLAMF1, SLAMF7, SLC12A5, SLC15A2, SLC16A5, SLC25A19, SLC2A4RG, SLC30A7, SLC34A1, SLC35E1, SLC39A13, SLC6A16, SLC9A8, SLC9B2, SMARCA4, SNRNP35, SNX32, SON, SOX8, SP110, SP140, SPATC1, SPI1, SPRED2, STARD3, STAT3, STAT4, STAT5A, STK38, SYDE2, SYF2, SYNPO2L, SYPL1, TAF3, TAGAP, TAOK2, TATDN3, TBC1D10B, TBKBP1, TBX21, TBX6, TCAP, TCF7, TEAD2, TEC, TENT4A, TET2, TGFBR3, THRA, TLCD3B, TM9SF2, TMEM116, TMEM160, TMEM25, TMEM39A, TMEM50B, TMEM87B, TMPRSS3, TNFAIP3, TNFAIP8, TNFRSF14, TNFRSF1A, TNFRSF25, TNFRSF6B, TNFSF14, TNIP3, TNPO3, TOP3B, TOX2, TP53INP1, TRAF3, TRAFD1, TRIB2, TRIM14, TSEN54, TSFM, TSPAN31, TTC34, TUBD1, TXK, TYK2, TYMP, UBASH3B, UBE2D3, UBXN6, USP34, VANGL2, VEGFB, VMP1, WWOX, XTBD1, YPEL3, ZBTB38, ZC2HC1A, ZC3H4, ZC3HAV1, ZC3HAV1L, ZFP36L1, ZFP36L2, ZGPAT, ZHX3, ZMIZ1, ZNF365, ZNF438, ZNF48, ZNF746, ZNF774, ZNF777, ZPBP2, ZSWIM8

Column: elife-76927-supp2.xlsx-2RPKM_D1andD4-Sh3_03-Unnamed_1
Caption: knockdown in CD4+ T cells from both donors 1 and 4 (Figure 1A and **Supplementary file 2**)  Differentially expressed genes after DDX39B-depletion (Sh3) observed in both donors.Related to Figure 1 and Figure 1—figure supplement 1
Genes (597): ABCB6, ABCF3, ABCG1, ABHD14B, ACADVL, ACER3, ACTA2, ACTG1, ACVR1, ACY1, ADA, ADI1, ADIPOR1, ADORA2A, AGAP4, AGAP6, AGER, AGPAT4, AIM2, ALCAM, ALOX5, ALPK1, ALS2CL, ANAPC13, ANK1, ANKRD12, ANKRD13D, ANKRD40, ANTXR2, AP2A1, APBA2, APC, APLP2, APOBEC3G, APOBEC3H, APP, ARF6, ARHGAP5, ARHGEF1, ARHGEF9, ARMC10, ARPC3, ARPP19, ARSA, ARV1, ASB1, ASH1L, ATG9A, ATL3, ATN1, AUP1, BACH2, BAIAP3, BAZ2B, BCL3, BCL9L, BICDL1, BIVM, BMAL1, BRICD5, BRMS1L, BST2, BUB1, CA5B, CAB39L, CAMK2D, CAMTA2, CAPN3, CAPRIN2, CARMIL2, CASP8AP2, CC2D1A, CCDC146, CCDC167, CCDC88B, CCDC90B, CCNG1, CCNG2, CCNL2, CCNYL1, CCR2, CCR4, CCSAP, CD55, CD68, CD82, CDC7, CDCA7L, CDIP1, CDK11A, CDK11B, CDK16, CDK5R1, CDK5RAP3, CDKN2A, CDKN2B, CEBPB, CELF1, CENPE, CEP162, CES4A, CFAP44, CFAP68, CFH, CFL2, CHD2, CHIC1, CHKA, CHML, CHMP5, CHRAC1, CHST7, CLCN3, CLCN6, CLIC5, CNOT6, COL6A2, COPS2, CORO1B, COX7C, CPLANE1, CRKL, CRTAP, CRY2, CRYBG3, CSGALNACT1, CSNK1D, CST7, CTSK, CTSW, CXCR3, CXCR5, CXorf65, CYB5D2, CYP1A1, CYP2D7, DCAF15, DDX23, DDX39B, DDX56, DENND2D, DESI2, DGKD, DGKQ, DGKZ, DHFR, DIP2A, DMPK, DMWD, DNAL1, DOK2, DPYSL2, DRAM1, DROSHA, DTX3, DUSP1, DUSP10, DUSP3, DUSP6, DYNC1I2, ECE1, EDEM1, EEF1AKMT3, EEIG2, EGLN3, EGR1, EIF2A, EIF4B, EIF4H, EIF5A2, ELF2, ELK1, ELOVL6, ELP4, EMB, EMC4, ENKD1, ENTPD1, EPN1, ERCC2, ERGIC2, ERMAP, ERP27, ESRRA, EVA1B, EVI2A, F11R, FADD, FAM110A, FAM135A, FAM209A, FAM234A, FBXO11, FBXO33, FCGBP, FGFR1, FHIP1B, FMR1, FNDC10, FNDC3A, FOSL2, FOXP3, FSD1, FUT8, FYB1, G3BP2, GADD45B, GALC, GAS2L1, GBP1, GBP5, GFUS, GGA3, GIGYF1, GJD3, GLIPR1, GMIP, GNA15, GNAL, GNS, GOLGA4, GOLGA7B, GOLGB1, GPAT3, GPR107, GPR15, GPRASP1, GPX7, GRK2, GSAP, GSR, GXYLT1, GZMA, GZMH, H2AZ1, HADHA, HDIP1, HECTD1, HEG1, HGS, HIP1R, HIVEP1, HLA-DPB1, HLA-DQA1, HLA-DQB1, HLA-DRA, HLA-DRB1, HLA-DRB5, HMOX1, HOOK1, HPGD, HS3ST3B1, HSPA8, HTATIP2, HVCN1, ICAM1, ICMT, IDH1, IFI30, IFITM2, IGFBP3, IKZF3, IL2RA, IMPACT, INCENP, INF2, INTS1, IPMK, ITGA6, ITPKB, ITPR3, JUN, KDM3A, KDM7A, KHNYN, KIAA0319L, KIF13B, KIF21B, KIF3B, KIT, KLF3, KMT2B, KNTC1, KRI1, LAG3, LAPTM4A, LDLR, LGALS1, LIF, LIMS2, LMBR1L, LMNA, LMO7, LPAR2, LRRC58, LTB, LY6G5B, LYRM2, LYZ, LZTFL1, MADD, MAGEF1, MAN1C1, MAP1A, MAP1LC3B, MAP4K1, MAP9, MAPK8IP3, MATCAP1, MBD6, MCM9, MED24, METTL25B, METTL9, MFSD6, MGAT4B, MIGA2, MLLT3, MOB1A, MORF4L1, MOSPD1, MPP7, MPPE1, MRFAP1, MROH1, MRPL18, MT1E, MT1F, MT1X, MT2A, MTMR9, MTRF1, MUC20, MXI1, MYCBP, MYD88, MYH3, MYO19, MYO1F, MZB1, NBEAL2, NCOA4, NDUFAF5, NECAP2, NEDD4, NIBAN1, NISCH, NPDC1, NPEPPS, NPFF, NPHP4, NPTX1, NRBP1, NRBP2, NT5E, NUDT19, NUMBL, NXPE3, OBI1, OSTM1, OVGP1, P2RY11, PAIP2B, PALM2AKAP2, PAN3, PAQR4, PCBD1, PCBP1, PCTP, PDE1B, PDE4A, PDZD11, PER1, PGAM2, PGRMC1, PHACTR2, PHC1, PHF8, PHKA2, PHLDA1, PHTF1, PICK1, PIEZO1, PIP4K2C, PLEKHB1, PLPPR2, PNKP, PNPLA6, POLE, PPAN, PPCS, PREP, PRKAR2A, PRKRIP1, PRR14L, PSMB5, PTGDR2, PTGDS, PTOV1, PTP4A3, PTPN12, PTPN4, PTPRM, PUDP, PWWP2B, RAB11FIP2, RAB6A, RAB7A, RADX, RAP1GAP2, RARG, RASA3, RASGRF2, RASGRP4, RBAK, RBBP9, RBM23, RBM5, RBPJ, RDH5, REC8, RFK, RFX3, RGS19, RIT1, RLF, RNF11, RNF144A, RNF31, RNF40, RNF43, RNFT1, RO60, RPAP1, RPRD1A, RPS27, RRM2B, RTL6, RUNDC1, RWDD4, S100A4, SAMD10, SANBR, SCAP, SCD, SCML1, SCP2, SEC31B, SEMA4D, SERPINB8, SERPINH1, SETD2, SETD7, SFI1, SH3BGRL, SIGMAR1, SIK3, SIN3B, SIPA1, SLC12A9, SLC25A37, SLC25A6, SLC26A11, SLC27A2, SLC30A1, SLC35A5, SLC39A11, SLC40A1, SLC9A6, SLFN5, SOCS3, SPATS2, SPEN, SPMIP4, SPRYD3, SRA1, SREBF2, SRGN, SRM, SRPRA, SSTR3, SSX2IP, STAT1, STK36, STK38, STRN4, STX12, STX4, STX6, STXBP5, STYX, SULT1A3, SULT1A4, SUN2, SUPT5H, SVBP, SYNJ2, TAP1, TAS2R5, TBC1D13, TBC1D32, TBC1D3C, TBC1D3D, TBC1D3H, TBC1D3L, TCF12, TCIRG1, TCTA, TGFBR1, TIGD1, TIPE2, TK1, TMBIM6, TMED2, TMED7, TMEM175, TMEM254, TMEM265, TMEM273, TMEM43, TMEM94, TMOD4, TNF, TNFRSF10B, TNFRSF1A, TNFRSF1B, TNFRSF4, TNFSF14, TOP3B, TPD52, TPRG1L, TRABD, TRAF3, TRAF3IP2, TRIB2, TRIM44, TRIP11, TRIP13, TRMT112, TSC2, TSC22D1, TSC22D3, TSPOAP1, TTYH2, TTYH3, TUBGCP6, TUSC2, TXNDC5, TXNIP, TYK2, UBALD2, UBE2E3, UBE3C, UBL3, UBQLN1, UBQLN2, UCP2, UFC1, UHRF1, ULK1, ULK3, UNG, UQCRC2, USP16, USP19, USP24, USP33, VANGL1, VAPA, VIPR1, VNN2, VPS26A, WDR35, WDR90, WWP1, YJEFN3, YPEL3, ZBED2, ZBTB39, ZBTB48, ZCWPW1, ZMYM1, ZNF107, ZNF276, ZNF284, ZNF316, ZNF33B, ZNF410, ZNF518A, ZNF589, ZNF644, ZNF687, ZNF718, ZNF845, ZNF92, ZRANB1, ZSWIM8

Column: elife-76927-supp1.xlsx-2RPKM_D1andD4_Sh3_03_-Sh5_01-Unnamed_1
Caption: were detected with Sh3 treatment than with Sh5 treatment (Figure 1—figure supplement 1 and **Supplementary file 1**)  Differentially expressed genes after DDX39B-depletion observed with both shRNAs in both donors.Related to Figure 1 and Figure 1—figure supplement 1
Genes (292): ABCF3, ABHD14B, ACADVL, ACTG1, ACY1, AGAP4, AGER, AGPAT4, AIM2, ALPK1, ANKRD12, ANKRD13D, ANKRD40, APBA2, APC, APOBEC3H, ARHGAP5, ARHGEF9, ARPC3, ASB1, ASH1L, ATG9A, ATN1, BACH2, BAIAP3, BCL3, BCL9L, BMAL1, BST2, CAMTA2, CAPRIN2, CASP8AP2, CCDC146, CCDC90B, CCNL2, CCNYL1, CCR4, CD68, CDCA7L, CDK11A, CDK11B, CDK5R1, CDK5RAP3, CDKN2A, CDKN2B, CELF1, CEP162, CES4A, CFAP44, CFH, CHIC1, CHML, CLCN3, CLCN6, CORO1B, COX7C, CRY2, CRYBG3, CST7, CTSK, CTSW, CXCR3, CXCR5, CYP2D7, DCAF15, DDX23, DDX39B, DDX56, DGKZ, DHFR, DIP2A, DMPK, DMWD, DOK2, DPYSL2, DROSHA, DUSP1, DUSP10, EGR1, EIF4H, ELF2, ELK1, ELOVL6, ENKD1, EPN1, ERP27, ESRRA, EVA1B, F11R, FAM209A, FBXO11, FHIP1B, FNDC10, FOXP3, GADD45B, GBP1, GGA3, GIGYF1, GJD3, GMIP, GNAL, GOLGA4, GOLGB1, GPR107, GPR15, GRK2, GXYLT1, HADHA, HIP1R, HIVEP1, HLA-DPB1, HLA-DQA1, HLA-DQB1, HLA-DRA, HLA-DRB1, HLA-DRB5, ICAM1, IDH1, IFI30, IFITM2, IGFBP3, IL2RA, INF2, ITGA6, JUN, KDM3A, KDM7A, KHNYN, KIF13B, KIF3B, KLF3, LAG3, LAPTM4A, LDLR, LGALS1, LMBR1L, LMO7, LPAR2, LTB, LY6G5B, LYZ, MBD6, MCM9, METTL9, MFSD6, MGAT4B, MIGA2, MLLT3, MOB1A, MPPE1, MRFAP1, MRPL18, MT1E, MTRF1, MYO1F, MZB1, NBEAL2, NDUFAF5, NEDD4, NISCH, NPEPPS, NRBP1, NT5E, OVGP1, PAIP2B, PAN3, PAQR4, PCBD1, PCTP, PDE1B, PER1, PGAM2, PHC1, PHF8, PHLDA1, PIEZO1, PIP4K2C, PLPPR2, PNKP, POLE, PPCS, PRKAR2A, PRKRIP1, PRR14L, PTGDR2, PTGDS, PTOV1, PTP4A3, PTPN4, PTPRM, PWWP2B, RAB11FIP2, RAB7A, RADX, RARG, RASA3, RASGRP4, RBAK, RBM23, RBM5, RDH5, REC8, RFX3, RLF, RTL6, RUNDC1, SAMD10, SANBR, SCD, SCML1, SEMA4D, SERPINH1, SETD2, SIGMAR1, SIK3, SLC25A6, SLC27A2, SLC30A1, SLC40A1, SLFN5, SOCS3, SPEN, SPRYD3, SRA1, SRM, SSTR3, SSX2IP, STAT1, STK36, STK38, STRN4, STX4, STX6, STXBP5, SULT1A3, SULT1A4, SUN2, TBC1D13, TBC1D32, TBC1D3C, TBC1D3D, TBC1D3H, TBC1D3L, TCIRG1, TCTA, TK1, TMBIM6, TMED2, TMEM265, TMEM94, TNFRSF10B, TNFRSF1A, TNFRSF1B, TNFRSF4, TPRG1L, TRABD, TRAF3, TRIM44, TRIP11, TRIP13, TRMT112, TSPOAP1, TXNDC5, TXNIP, UBALD2, UBE3C, UBQLN2, UCP2, UFC1, UHRF1, ULK1, ULK3, UNG, USP33, VANGL1, VNN2, WDR35, WDR90, WWP1, YPEL3, ZBED2, ZBTB39, ZNF107, ZNF276, ZNF316, ZNF518A, ZNF644, ZNF687, ZNF845, ZNF92, ZRANB1, ZSWIM8

Column: elife-76927-supp5.xlsx-DDX39B_Associated-Unnamed_4
Caption: DDX39B knockdown (ID: CGS001-7919) showed significant overlap with that of FOXP3 knockdown (ID: CGS001-50943, **Supplementary file 5**)  Connectivity Map analysis of the DDX39B KD.Related to Figure 3 and Figure 3—figure supplement 1
Genes (647): ABCC3, ABCF1, ABCG5, ABHD2, ABHD4, ABL1, ACADS, ACTB, ACTN4, ACVR1, ACY1, ADCY5, ADGRF1, ADGRF3, ADGRF4, ADGRG5, ADH5, ADORA2A, ADRA2C, ADSL, AFP, AGO1, AIM2, AIMP2, AK2, AKR1B1, AKT1, ALDH9A1, ALG9, ANG, ANKRD55, ANXA1, AP2A1, APEH, APOA2, APOC3, ARF1, ARHGEF12, ARL4C, ARPC1B, ASCL4, ASNS, ASRGL1, ATF3, ATF5, ATG16L1, ATG7, ATIC, ATP11B, ATP5F1A, ATP5F1B, ATP5MC1, ATP5MG, ATP6AP1, AXIN1, B4GALNT1, B4GALT3, BACH1, BATF, BATF3, BBC3, BCL10, BCL7B, BCLAF1, BDKRB2, BECN1, BICRA, BIRC2, BLMH, BLOC1S1, BMAL2, BNIP3L, BRF2, BRPF3, BUB3, BUD13, CABIN1, CAD, CAND1, CASD1, CASP14, CASP7, CBR1, CCDC92, CCL20, CCNE2, CD14, CD2BP2, CD320, CDC25B, CDC37, CDH11, CDK11B, CDK16, CDK19, CDKN1A, CDKN1B, CDX1, CES1, CHD8, CIT, CKS1B, CLCN5, CLK1, CLK2, CLK3, CLSTN1, CLTA, CNOT7, CNPY3, COBL, COL13A1, COX5B, COXFA4, CPD, CRAT, CREB1, CREB3, CREBL2, CSF3, CSNK2B, CTBP1, CTSB, CTSH, CXCL12, CXCR4, CYB561, CYB5R3, CYP1A1, DACH2, DAP, DAXX, DCLRE1B, DCXR, DDOST, DDX39B, DECR1, DERA, DERL1, DFFB, DHCR24, DHFR, DHH, DHRS7, DIABLO, DIDO1, DNAJB12, DNAJB9, DOK4, DSG2, DYNLL1, EHF, EHHADH, EIF1B, EIF2AK2, EIF5A, ELAC2, EML3, ENOSF1, EPHA2, ERBB2, ERG, ERGIC1, ESR1, ETV1, EYA1, EZH1, F10, F11, F2R, F5, FABP5, FADS1, FASTKD5, FBRS, FDFT1, FDX1, FDX2, FEZ2, FIS1, FKBP3, FN1, FOLR1, FOSL2, FOXJ2, FOXP3, FOXP4, FOXQ1, FTL, FTSJ1, FZD8, GADD45B, GALE, GALNS, GAMT, GAPDH, GART, GATA6, GCAT, GCK, GDI1, GFPT2, GFUS, GGT1, GIT1, GLUD1, GMPS, GNB1, GNB1L, GNG4, GPR101, GPR146, GPR150, GPR26, GPR35, GPR39, GPR4, GPR61, GPR62, GPR87, GPRC5A, GRHL3, GRIN3A, GRK2, GRK6, GSTM1, GTF2H3, GTPBP8, H2AC6, HAT1, HAVCR1, HCAR1, HCN3, HDAC11, HERC6, HIBADH, HIGD2A, HLA-DRA, HLA-DRB4, HMGA2, HMGB1, HMGB2, HMGB3, HNF1A, HNF4G, HORMAD2, HOXA1, HOXA2, HPGD, HPRT1, HSD17B2, HSD17B8, HSF1, HSP90AB1, HSPA14, HSPA9, HSPB1, HSPD1, HSPG2, HYAL2, ICMT, ID3, IDE, IDH2, IDH3G, IFNGR1, IKBIP, IKBKB, IKBKE, IKBKG, IL15RA, IL18, IL18RAP, IL2RB, IL4R, IL6, IL6R, ING2, ING3, IP6K1, IRF1, IRF5, IRS2, ISG20, ISL1, ISX, ITGA1, ITGB3, JADE2, JAK2, KAT2B, KBTBD2, KCNJ11, KCNK2, KCNN4, KCNQ1, KDM4B, KDM4C, KEAP1, KHDRBS1, KIF11, KIF14, KIF9, KIFBP, KISS1R, KLF2, KLF6, KLK6, KRT19, KRT8, KYAT1, LAMA3, LCN2, LGMN, LGR6, LHX2, LMNB2, LOXL1, LPAR1, LPAR2, LPXN, LRRC32, LTA4H, MAN2B1, MAP2K6, MAP3K20, MAP7, MAPK13, MAPK14, MAPKAPK3, MASTL, MAT1A, MAT2A, MBD6, MCCC2, MCTS1, MED6, METTL4, MLLT11, MMP2, MNAT1, MOK, MPI, MPZL1, MRGPRF, MRGPRX2, MRPL12, MRPL19, MVP, MYB, MYCBP2, NDUFA1, NDUFA6, NDUFA8, NDUFB7, NDUFC2, NDUFS3, NDUFS6, NEDD4, NEU1, NF1, NF2, NFATC3, NFE2L2, NFKBIA, NFKBIL1, NME1, NME4, NOS3, NPEPPS, NPTN, NQO1, NR2F1, NR3C1, NRBP2, NSD2, NSDHL, NSFL1C, NT5C2, NT5E, NTSR1, NUCKS1, NUP133, NUP93, NXF1, OLIG3, OPN5, OR52B2, OTUD7A, OXGR1, OXTR, P2RY6, P2RY8, P4HA2, P4HB, PABPC1, PAK1, PAK3, PANK4, PBK, PCSK7, PDAP1, PDE4D, PDK2, PDLIM4, PDX1, PECR, PEMT, PEPD, PFKFB3, PFN2, PGBD1, PHB2, PHF11, PHF21B, PIAS4, PIH1D1, PIK3CG, PIP4K2B, PLA2G4A, PLAGL1, PLD1, PLOD1, PLPP1, PLPP3, PNP, POLG, POLR2D, POLR2F, POLR3E, POP4, PPP1CA, PPP1R13B, PPP4C, PPT2, PQBP1, PRCC, PRDM7, PRDX1, PREB, PRKACA, PRKACB, PRKAG1, PRKAG2, PRKAG3, PRKCH, PRNP, PROCR, PROX1, PSMB9, PSME1, PTGFR, PTGR1, PTHLH, PTPA, PTPRK, PWP1, PYCR3, QPCT, QPRT, RAB11A, RAD1, RAD23B, RALBP1, RAN, RARG, RASSF2, RBM15, RBM6, RCCD1, RERG, RETSAT, RFX4, RGS19, RHOC, RIT1, RNGTT, RNPS1, RPL22, RPS10, RPS13, RPS14, RPS27A, RPS3, RPS9, RRAGC, RTCA, RXRB, RXYLT1, SAR1B, SAT1, SBNO1, SC5D, SCAP, SCYL3, SDF2L1, SERPINB6, SERPIND1, SERTAD3, SESN1, SETDB1, SF1, SH3BP5, SIAH2, SIM2, SIRT3, SIRT5, SKP1, SLC12A2, SLC16A3, SLC16A5, SLC1A5, SLC22A5, SLC25A10, SLC25A20, SLC27A3, SLC29A1, SLC2A1, SLC2A6, SLC30A2, SLC30A8, SLC38A1, SLC5A6, SMARCAD1, SMU1, SNAI2, SNW1, SNX17, SNX7, SOAT2, SP140L, SP3, SPDEF, SRD5A1, SREBF2, SRM, SRPRB, SRRT, SRSF8, SSB, SSBP4, STAT3, STIMATE, STK36, STK38L, SULT1A1, TADA2A, TAF12, TAL2, TANK, TARBP1, TARDBP, TBX20, TCEA1, TCF3, TCF7, TCFL5, TCTN1, TDRD3, TFE3, TGFB1, THBD, TIMM17B, TIMM50, TIMP2, TIMP4, TIRAP, TLCD3A, TLE2, TLE5, TNFAIP1, TNFAIP3, TNFRSF14, TNFSF8, TNIK, TOLLIP, TP53RK, TRIB3, TRIM2, TRPS1, TRRAP, TSKU, TSSC4, TTC3, TUBB2A, TUBB6, TUBD1, TWF2, TXNIP, TXNRD2, UBAC2, UBAP1, UBB, UBE2V1, UBE2Z, UBE3B, UGT1A1, UGT2B28, UIMC1, ULK1, ULK3, UMODL1, UQCR11, USP12, USP14, UTS2R, VAMP3, VEGFB, VIPR1, VN1R5, WNT7B, XPO7, YES1, YWHAQ, ZBTB24, ZBTB46, ZBTB49, ZFP36L1, ZFP36L2, ZFYVE19, ZNF175, ZNF232, ZNF24, ZNF266, ZNF317, ZNF366, ZNF418, ZNF426, ZNF449, ZNF473, ZNF521, ZNF551, ZNF554, ZNF562, ZNF563, ZNF582, ZNF629, ZNF658, ZNF677, ZNF678, ZNF692, ZNF785, ZNF787, ZNF791, ZRANB2, ZRSR2, ZSCAN1

Column: elife-76927-supp6.xlsx-Differential_Splicing-Supplementary_file_6_VastTool_analysis_of_in_CD4_T_cells_with_DDX39B-depletion_Related_to_Figures_5_and_Figure_5-figure_supplement_3
Caption: on events changed by Sh3 in CD4+ T cells from Donors 1 and 4 (**Supplementary file 6**)  VastTool analysis of in CD4+T cells with DDX39B-depletion.Related to Figure 5 and Figure 5—figure supplement 3
Genes (1037): ABCA10, ABCB9, ABCC2, ABCG2, ABHD1, ABHD11, ABL2, ABTB2, ACADVL, ACAP3, ACCS, ACE, ACOT11, ACTR3B, ACVR2B, ADAM22, ADAM23, ADAMTS13, ADAMTS6, ADAMTSL5, ADAP2, ADARB1, ADGRB1, ADGRF3, ADGRG5, ADGRL1, AFAP1L2, AFMID, AGBL2, AGBL3, AK9, AKR1C1, AKR1C2, AKR1C4, AKR1E2, ALDH8A1, ALG13, ALG3, ALG6, ALOX15, AMDHD1, AMIGO2, AMN1, ANKRD13B, ANKRD18A, ANKRD31, ANKRD6, ANPEP, AOPEP, AP1AR, AP3S1, AP5S1, APBA2, APBB3, APC, APH1A, APH1B, APLF, ARAP3, ARF1, ARHGAP45, ARHGEF1, ARHGEF39, ARL13B, ARL16, ARMC12, ARMC2, ARMCX4, ARMH1, ARRDC4, ARSG, AS3MT, ASAH2B, ASH1L, ASIC1, ASPHD1, ATAD3C, ATAD5, ATF4, ATF7IP2, ATG2A, ATG9B, ATL3, ATP13A4, ATP2A1, ATP2C1, ATP5F1B, ATP5MF, ATP6V1C2, ATP7B, ATP8B3, ATXN1L, ATXN2L, ATXN3, AUNIP, AURKC, AVIL, B3GAT1, B4GALT2, BAG4, BAIAP2L1, BAIAP2L2, BAIAP3, BAZ2B, BBOF1, BBS5, BBS9, BCL2L1, BCL2L14, BCO2, BICD1, BLCAP, BMAL2, BRCA1, BRME1, BRSK1, BTAF1, BTBD19, BTBD3, BTN2A2, C11orf65, C12orf42, C16orf46, C16orf86, C19orf44, C1QTNF12, C1S, C21orf58, C22orf15, C22orf23, C2orf42, C4BPB, C5, C5orf34, C6orf163, C7orf25, C8G, CA5A, CAAP1, CACNA1D, CACNA1I, CACNA2D2, CADM4, CAMK1, CAMKK1, CAMKMT, CAPN12, CAPS2, CARMIL1, CARMIL3, CARNS1, CATSPER2, CATSPER3, CATSPERB, CATSPERD, CATSPERG, CATSPERQ, CBS, CBX1, CC2D2A, CCDC102B, CCDC12, CCDC13, CCDC136, CCDC138, CCDC154, CCDC157, CCDC18, CCDC24, CCDC30, CCDC51, CCDC57, CCDC7, CCDC78, CCDC88A, CCDC88C, CCDC91, CCL27, CCL28, CCNE2, CD101, CD244, CD302, CDAN1, CDC25C, CDC42BPG, CDC45, CDH23, CDH24, CDHR3, CDK11A, CEL, CELSR3, CEND1, CENPI, CENPM, CENPP, CENPV, CEP250, CEP57L1, CEP70, CEP85, CES3, CFAP53, CFAP70, CHODL, CIMAP1B, CKMT2, CLCN2, CLDND2, CLEC18A, CLEC18B, CLEC4A, CLMP, CNTNAP1, CNTROB, COL9A2, COMMD6, COPZ2, CPEB3, CPLANE1, CPNE2, CPOX, CRAMP1, CRPPA, CRYBG2, CSAD, CSF2RA, CSF2RB, CSNK1G3, CTHRC1, CUL3, CYB5A, CYP27B1, CYP2D6, CYP2E1, CYSRT1, DAPK2, DCAF17, DCTD, DCUN1D3, DDX43, DENND10, DEPDC4, DEPDC5, DERL3, DGKE, DGKZ, DHDH, DISC1, DLG1, DLG4, DLG5, DLGAP4, DLL1, DMC1, DMTN, DNAAF4, DNAAF9, DNAH1, DNAH10, DNAH11, DNAH17, DNAH6, DNAI4, DNHD1, DNM3, DNMT3A, DNMT3B, DOCK3, DOCK7, DOK4, DPEP3, DPP7, DPY19L2, DRC4, DSCC1, DST, DYNC2H1, DYRK1A, DYRK3, E2F1, E2F5, E2F7, ECHDC3, ECM1, EDA, EEF1A1, EEF1D, EFCAB13, ELL3, EMILIN1, EML5, EMSY, ENOSF1, EPB41L3, EPHB3, EPS8L1, ERBB3, ERCC4, ERI2, ERICH1, ERMARD, ESPN, ESR1, ETV2, EXD3, EXOC3L1, FAAH, FAAP20, FAM120C, FAM135A, FAM167B, FAM227B, FAM228A, FAM76B, FANCC, FANCL, FANK1, FAR2, FARP1, FARP2, FASTKD3, FAXDC2, FBRSL1, FBXO15, FBXO24, FBXO44, FCSK, FES, FGD2, FGGY, FIZ1, FKBP1B, FKBP7, FKRP, FLACC1, FLNA, FMO4, FN1, FOSL1, FRMD4A, FRMD6, FYB1, GABARAPL1, GAPDH, GART, GAS6, GATD3, GET1, GGA1, GGCX, GGN, GIGYF2, GIPR, GLB1L2, GLB1L3, GLI1, GLIPR1L2, GLS, GLS2, GLT8D2, GLUD1, GMEB2, GMPR, GNA11, GNB4, GNL3, GNPTAB, GPAT2, GPR19, GRAMD1B, GRB10, GRM2, GTF2IRD1, H3C4, HACD1, HAP1, HAUS3, HAVCR1, HCFC2, HDX, HEATR4, HEATR6, HECTD2, HERC2, HEXD, HFE, HIKESHI, HLCS, HM13, HMBOX1, HNRNPA3, HOMER3, HOXB2, HOXB3, HPGDS, HROB, HSD11B1L, HSD17B14, HTR2B, HYI, HYKK, IDUA, IFT140, IFT172, IFT56, IFT80, IFTAP, IGFBP3, IGSF6, IKZF2, IL17RA, IL17RE, IL18RAP, IL21R, IMPDH1, IQCE, IQGAP3, IQSEC1, ITGAX, ITIH4, ITSN1, IZUMO4, JAG2, KANK1, KANSL1L, KANSL3, KAT2A, KATNAL2, KBTBD4, KCNAB3, KCNH3, KCNQ5, KCNT1, KCTD17, KHDC1, KIAA1328, KIF21A, KIF24, KIF27, KIF3A, KIF7, KIF9, KIFC3, KLF8, KLHDC8B, KLHL17, KLHL20, KLHL29, KLHL8, KLKB1, KLRD1, KPTN, KRT72, KSR1, KYAT1, L2HGDH, LAMB1, LAMC3, LARP1, LARP1B, LARP4B, LAT2, LCNL1, LDHC, LGALS4, LIF, LIMA1, LONRF3, LOXL2, LPAR2, LPGAT1, LPP, LRP2BP, LRRC17, LRRC2, LRRC20, LRRC27, LRRC34, LRRC46, LRRC63, LRRC69, LRRC8B, LRRFIP1, LSS, LTC4S, LUC7L2, LYSMD2, LYSMD4, LZTFL1, MACF1, MAD2L1BP, MAMSTR, MAP3K13, MAP3K15, MAPDA, MAPK8IP3, MAPKAPK5, MATCAP2, MATR3, MBOAT2, MBP, MCF2L2, MCTP2, ME3, MEAK7, MED15, MED26, MEF2B, METTL15, MIA2, MICU3, MKI67, MLF1, MLST8, MMP24, MMP25, MMRN1, MNMIP1, MOCS2, MPHOSPH8, MPV17L, MROH6, MRPL3, MRPL38, MRRF, MSANTD2, MT1G, MTCL1, MTFR1L, MTHFD2L, MTMR11, MTMR6, MTMR8, MTO1, MTSS1, MTSS2, MVP, MX1, MYEF2, MYH10, MYH3, MYH7B, MYLK4, MYO15B, MYO1E, MYO5A, MYO5C, MYRF, NAB1, NADK, NAPRT, NAPSA, NAV1, NBPF1, NBPF3, NCKAP1L, NDE1, NDRG4, NDUFAF6, NDUFAF7, NEB, NEIL1, NEURL1, NEURL1B, NEXN, NHERF2, NHLH1, NHSL2, NIF3L1, NIPAL2, NIPSNAP3B, NLGN3, NOD1, NOP2, NOXA1, NOXO1, NOXRED1, NPHP3, NPL, NPLOC4, NPM2, NPR2, NR1H3, NRIP3, NTNG2, NUDCD2, NUDCD3, NUDT1, NUMA1, NUSAP1, NVL, OBSCN, OMA1, OMG, ORC6, OSBP2, OSGIN2, OSTC, OTUD4, OXT, P2RX5, P4HA2, PA2G4, PABIR3, PALLD, PARP11, PATZ1, PC, PCBP3, PCGF3, PCSK4, PCSK5, PCSK6, PDE5A, PDXDC1, PER1, PER3, PEX11A, PEX7, PFKFB2, PFKM, PGAP1, PHACTR4, PHF10, PHF5A, PI16, PIGC, PIK3R2, PIK3R3, PIK3R6, PIKFYVE, PILRA, PIN1, PLA2G10, PLAGL1, PLB1, PLEKHA2, PLEKHG5, PLN, PLXDC1, PLXNA4, PLXNB1, PM20D1, POLN, POLR2B, POLR2J2, POLR2J3, POLR3G, PON2, PORCN, PPARA, PPARG, PPIP5K1, PPP1R12A, PPP1R13L, PPP1R21, PPP2R3A, PQBP1, PRB3, PRELID1, PRG4, PRH1, PRICKLE4, PRKX, PRMT2IP, PROCA1, PROK2, PRPF40B, PRPSAP2, PRR14L, PRR4, PRR7, PRRG2, PRSS16, PRSS36, PSD3, PTBP2, PTCD2, PTCH1, PTCH2, PTK6, PTMA, PTPRN2, PYGM, PYM1, PYROXD2, R3HCC1L, R3HDM1, RAB1A, RAB23, RAB29, RAB37, RAB3IP, RAD54L, RAD9B, RADX, RALGAPA2, RALGPS1, RAPGEFL1, RAPH1, RAPSN, RASGRP4, RASIP1, RBM11, RBM44, RCBTB2, RDM1, RECK, RETREG3, RFC2, RFC4, RFC5, RFX2, RFX3, RFX8, RFXANK, RGS10, RHOBTB2, RHOT1, RHPN1, RIBC2, RNF212, RNF43, ROBO3, ROCK2, ROM1, RPE, RPL14, RPL7A, RPP40, RPS3A, RPS6, RPS6KL1, RPSA2, RRAGB, RTKN, RTKN2, RTN4RL1, RUNDC3A, RWDD2A, RYR1, S100Z, SACK1H, SAMD3, SAMD4A, SAMD4B, SCARF2, SCMH1, SCNN1A, SCNN1D, SDK2, SEC23A, SEC63, SECISBP2, SELP, SEMA4F, SEMA4G, SEMA6C, SEPTIN10, SERHL2, SESTD1, SFXN4, SGCE, SGK1, SH3BGR, SHF, SIDT1, SIGLEC10, SIGLEC9, SIPA1L2, SLC16A11, SLC16A4, SLC16A6, SLC17A9, SLC22A5, SLC23A1, SLC25A17, SLC25A23, SLC25A34, SLC29A1, SLC35D4, SLC35E3, SLC37A4, SLC38A12, SLC3A1, SLC43A2, SLC44A3, SLC49A3, SLC4A5, SLC4A7, SLC4A8, SLC66A1, SLC6A16, SLC7A8, SLC9A3, SLC9A5, SLC9A7, SLC9B1, SLIT1, SMARCD3, SMC1B, SMG6, SMG7, SMUG1, SNED1, SNX19, SNX21, SNX32, SPACA9, SPAG1, SPAG16, SPAG4, SPATA1, SPATA13, SPATA18, SPATA25, SPATA6L, SPC24, SPDL1, SPDYA, SPECC1L, SPIN3, SPIRE2, SPTAN1, SPTBN5, SRGAP3, SRPX, SSR3, ST6GALNAC1, ST8SIA1, ST8SIA6, STAG3, STARD5, STARD8, STAT2, STKLD1, STOML1, STRC, STXBP4, SUCLA2, SUCLG2, SUDS3, SULF2, SUPT3H, SYCE1L, SYCE2, SYCP3, SYDE2, SYP, TAF9, TANK, TARDBP, TASOR2, TATDN3, TBC1D12, TBC1D17, TBC1D2B, TBC1D31, TBCCD1, TCEA1, TCEAL3, TCTN3, TEC, TEDC1, TENM1, TET1, TEX10, TEX14, TEX2, TFAP2E, TGFBR1, THADA, THBS1, THBS4, TIMD4, TIRAP, TLR5, TMBIM6, TMEM106A, TMEM116, TMEM150A, TMEM177, TMEM184B, TMEM38A, TMEM43, TMEM88, TMOD3, TMPRSS13, TNFSF4, TNNT3, TOGARAM1, TOGARAM2, TOM1L1, TOM1L2, TONSL, TP53I3, TPI1, TPO, TPTE2, TRAF3, TRAIP, TRERF1, TRIM16, TRIM17, TRIM5, TRIM58, TRIM66, TRIM69, TRIP13, TRIQK, TRMT13, TRPC1, TRPC3, TSC2, TSGA10, TSHR, TSNARE1, TSNAXIP1, TSPAN4, TSPOAP1, TTC12, TTC16, TTC28, TTLL11, TTLL13, TTN, TTYH1, TUBB6, TUBG2, TXNRD2, TYK2, UAP1L1, UBA52, UBE2E2, UBE2K, UBE2Q2, UMPS, UQCC1, USP10, USP49, USP51, USP54, VIPR2, VMP1, VPS53, VSIG10, VSIG2, VTN, VWA3A, VWCE, VWDE, WBP1, WBP2NL, WDR19, WDR31, WDR86, WDR90, WDR97, WSB1, XPOT, YBX2, YPEL3, ZBED11, ZBED2, ZBP1, ZBTB38, ZC2HC1C, ZC3H11A, ZDBF2, ZDHHC20, ZDHHC8, ZFHX3, ZFP1, ZFP62, ZFP69, ZFYVE27, ZFYVE28, ZFYVE9, ZGRF1, ZHX3, ZIK1, ZKSCAN7, ZNF132, ZNF154, ZNF177, ZNF211, ZNF239, ZNF250, ZNF254, ZNF280C, ZNF341, ZNF347, ZNF419, ZNF426, ZNF429, ZNF432, ZNF44, ZNF444, ZNF449, ZNF462, ZNF473, ZNF487, ZNF502, ZNF512B, ZNF513, ZNF517, ZNF518A, ZNF519, ZNF527, ZNF532, ZNF554, ZNF578, ZNF584, ZNF610, ZNF620, ZNF623, ZNF625, ZNF646, ZNF674, ZNF678, ZNF681, ZNF683, ZNF69, ZNF691, ZNF76, ZNF771, ZNF772, ZNF780B, ZNF783, ZNF793, ZNF836, ZNF879, ZNF90, ZNF91, ZSCAN32

Column: elife-76927-supp8.xlsx-Sheet1-Unnamed_0
Caption: were confirmed by Sanger sequencing. Primers used to generate these constructs are shown in **Supplementary file 8**  Primer and Gblock sequences used in this study
Genes (55): APC, BCL3, CCR2, CCR4, CSF2, CST7, CTLA4, CXCL8, DDX39A, DDX39B, DMPK, DUSP1, EBI3, EEF1A1, EGR1, ENTPD1, FOS, FOXP3, GAPDH, GATA3, HLA-DQB1, HLA-DRA, HLA-DRB1, ICAM1, IFNG, IL10, IL13, IL17A, IL17D, IL17F, IL1A, IL1B, IL2, IL21, IL22, IL2RA, IL4, IL5, IL6, IL7R, IL9, JUN, LIF, NEDD4, NRN1, NT5E, PHLDA1, RORC, STAT1, TBX21, TGFB1, TKTL1, TNF, TNFRSF18, TNFRSF9
